Paper: PMC7079346
Source: Rummagene, which extracts columns of genes from supplementary tables. Genes are given as human symbols even where the study used another organism, and not in the table's order.

Column: 13073_2020_725_MOESM1_ESM.docx-0-Gene
Caption: In total, 3348 gene families were defined for **1**  Additional file 1: Supplementary methods, figures, and table
Genes (28): ARID1A CACNA1A CACNA1B CHD1 CHD5 CHD7 CHD9 DLG2 GABRB1 GNA11 GRIN2A HDAC3 HECW1 HECW2 KCNQ5 MED13 MEF2D NFIA NFIB PPP2R5A RAB11A RAB14 RAB2A SCN3A SOX9 TCF12 TCF7L2 USP24
